Gene lists read by software from the paper's tables and supplementary files (Rummagene). Names were converted to human gene symbols, whatever the organism studied; row order is not kept.

Genes (8): TGFBR3, TRPV4, NPR3, EFNA1, FGFR2, ACVRL1, UNC5B, SDC2
Column: mv-v25-311.nxml--Gene_symbol
Caption: shrew–specific quantitative PCR (qPCR) primers for the same 55 genes used in those studies (**Table 1**)Signaling − Cell surface receptorsACVRL1FGFR2NPR3SDC2TGFBR3TRPV4UNC5BEFNA1

Paper: PMC6610222
